Paper: PMC3073057
Source: Rummagene, which extracts columns of genes from supplementary tables. Genes are given as human symbols even where the study used another organism, and not in the table's order.

Column: v1.xml-Table_2-Gene
Genes (10): ACE, CETP, GNB3, KCNE1, KCNE4, KCNE5, KCNH2, MMP2, NOS3, SLN
